Paper: PMC12892717
Source: Rummagene, which extracts columns of genes from supplementary tables. Genes are given as human symbols even where the study used another organism, and not in the table's order.

Column: 12885_2026_15542_MOESM1_ESM.docx-0-Antigen
Genes (11): CD163, CD274, CD68, COL3A1, LOX, MMP13, MMP2, MMP8, MMP9, PLOD2, VIM
